Paper: PMC8748229
Gene lists read by software from the paper's tables and supplementary files (Rummagene). Names were converted to human gene symbols, whatever the organism studied; row order is not kept.

Column: CAS-113-205.nxml--Upstream_regulator
Caption: in KPNA2‐mediated radioresistance. IPA showed that several upstream regulators, such as TNF‐α, NF‐κB, and STAT**1**  Potential upstream regulators involved in KPNA2‐mediated radioresistanceTNFNF‐κBIFNGOSMSTAT1IL1AIL1BSIM1INF‐αIFNA2
Genes (8): TNF IL1A IFNG STAT1 OSM IL1B IFNA2 SIM1
